Paper: PMC11332009
Gene lists read by software from the paper's tables and supplementary files (Rummagene). Names were converted to human gene symbols, whatever the organism studied; row order is not kept.

Column: jitc-12-8-s001.pdf-4-Antibodies
Genes (5): ALOX5 CD163 CD274 GAPDH MRC1
